Gene lists read by software from the paper's tables and supplementary files (Rummagene). Names were converted to human gene symbols, whatever the organism studied; row order is not kept.

Genes (5): POU5F1 MYC SOX2 KLF4 SALL4
Column: ijms-23-00089.nxml--Marker
Caption: at least one of which is specific for the given type of cancer [11]. **Table 1**  Characteristics of stemness-related markers, including their function, localization of expression, and types of neoplasms in which markers deteriorate prognosisSOX2OCT4Nanogc-MycKLF4SALL4

Paper: PMC8745085
